Gene lists read by software from the paper's tables and supplementary files (Rummagene). Names were converted to human gene symbols, whatever the organism studied; row order is not kept.

Genes (49): CACNB1 LYPD3 A4GALT PTPRH MTMR14 EHD2 KLHL21 CD151 PPCDC PLEKHG4 ARFRP1 KLF4 MAPK7 AGPAT1 PPARGC1A IL6R HPS1 NAA60 DNHD1 FBF1 SYT12 SLC16A5 H1-4 PHLDB3 ARAP1 PPP1R37 CELSR3 TFE3 PBX4 SLC12A4 COL4A5 GIPR HS1BP3 GDPD5 YIPF2 NCOR2 DAGLB LDLR SIRT6 SLC38A12 CHFR PILRA PLA2G4C ITGA3 LPIN3 TSLIG1 OGFOD2 PEX16 EVC
Column: 12863_2023_1173_MOESM4_ESM.xlsx-Table_S4-DEG_GSE155974_vs_Colombo
Caption: of upregulated and down-regulated DEGs in Colombo et al. dataset with SARS-CoV-2-infected cells/tissues (Table **S4**)  Supplementary Material 4. Table S4. List of overlapping genes between DEGs_GSE155974, DEGs_GSE171110, DEGs_GSE157103, and DEGs_GSE182917 with genes extracted from Colombo et al study

Genes (49): TP53I3 MED15 PLXNB2 TNIP1 GADD45B MMP24 MAFG CUL7 SGSH JUP GTPBP2 SDR39U1 ZSWIM4 ATOSB CAMTA2 D2HGDH ZER1 CDKN1A CCNB1IP1 CFAP70 ACOT11 HDAC11 GUF1 DNASE1L1 PIGT PAQR7 BHLHE40 BAIAP2L2 ADGRG1 SOCS3 SH3BP2 OSBP2 TNFAIP3 NAGLU PBXIP1 PLBD2 SGTA SZT2 PLEKHJ1 CRIP2 NDRG1 ZFAND1 CEACAM19 H2AC6 SNX11 BSDC1 H4C8 PPP1R15A ENO3
Column: 12863_2023_1173_MOESM4_ESM.xlsx-Table_S4-Unnamed_3

Genes (49): MBOAT7 ARHGAP11B NOL3 UAP1L1 RELL2 MAP3K14 TYMP FLOT2 TMEM208 ITGB5 C19orf25 ZBTB46 R3HDM4 CACNB3 CIMAP1B PLXNB1 PDRG1 DBNL MAFF SNX8 YIPF3 LCAT IL2RG PTK2B PLXNA3 TSSK6 CYP4F3 CRY2 ALG12 SFXN5 PGAP6 DNAH1 ZFYVE27 PI4K2A ITGAE SLC35F6 HSD17B14 TRIO ABTB1 ELMOD3 LMF1 NDST1 KLF6 MAP7D1 CLHC1 ABHD4 SLC27A2 ITGB4 CALCOCO1
Column: 12863_2023_1173_MOESM4_ESM.xlsx-Table_S4-Unnamed_4

Genes (49): TOM1 SEZ6L2 FBXO44 STAT3 TMEM106A FAM3A MVP PPP1R12C ARHGEF18 MCOLN1 TNFRSF12A PSAP P2RX6 PROB1 ACAD10 PAQR5 ITGAM SYNGR2 TMEM9 SUMF2 NPIPB3 AIFM2 ZNF213 TPRA1 YJU2B AKAP17A ACTMAP MED16 EML2 GMPPB PC H2BC15 SMG5 YDJC FBXL8 VWDE GPRC5A PGAP3 TTC7A SHFL LRP10 ZFAND3 SLC26A11 PRR14 TPCN2 SLC35H1 MST1R EZH1 LYPLA2
Column: 12863_2023_1173_MOESM4_ESM.xlsx-Table_S4-Unnamed_5

Genes (49): DGKD ARRDC2 MGAT4B TMEM141 PLEKHM2 SHARPIN SHC1 SESN2 ZZEF1 SBNO2 PISD PLXNB3 ERVH48-1 ITPRIP TCP11L2 KIAA1614 NFKBIE TMEM101 RASSF1 HYOU1 H2BC18 IFT140 ZNF517 MSLN GPR137 SMG6 TBC1D2 URM1 SHKBP1 ADAMTS13 TTC23 PDE4C CDK10 UBXN6 YKT6 BET1L RABEP2 PLCD3 ALDH3B1 GAA SPSB3 IRF3 AGTRAP CCDC57 GPC1 BBC3 SLC25A43 DAP LIF
Column: 12863_2023_1173_MOESM4_ESM.xlsx-Table_S4-Unnamed_6

Genes (49): SAA1 DNAJB2 SLC38A6 LMAN2L POLD4 TMC6 LAMB3 SPSB2 KATNIP SIRT7 TRAF2 POLL ATG2A INPP5K C1QTNF6 POFUT2 SLC39A13 LMBR1L BMP1 OSGIN1 MAP3K7CL CCDC90B NTPCR SLC66A1 ZNF408 NISCH RHOD NEK8 GALNT2 MAN1B1 OSBPL3 CACFD1 FUCA1 CLSTN3 ZFPL1 MZF1 USP35 OARD1 TINAGL1 CREB3 PMAIP1 FUOM SLC35A2 NATD1 C1orf54 ADAMTSL4 PPP1R13L PLD2 ECE1
Column: 12863_2023_1173_MOESM4_ESM.xlsx-Table_S4-Unnamed_7

Genes (49): WHR1 TOLLIP ULK1 SLC67A1 TBX6 PLK3 MPPE1 ANKS3 NLE1 IMMP2L STK11 PNKP EPS8L2 RNF181 HMG20B EVI5L TEAD3 RELB ADM KLC4 IL4R ALKBH6 TNFSF10 ATF3 GDE1 INO80 LDHD ZFAT DEDD2 GAS6 PITPNM1 GCNT3 MGRN1 TGM2 ATP6V0A1 ZNF707 PIAS3 ZNF219 NKIRAS2 ZFAND2A PHLDA3 STOML1 TECPR1 HSBP1L1 SQSTM1 TRMT61A THBS3 PCSK7 AP5S1
Column: 12863_2023_1173_MOESM4_ESM.xlsx-Table_S4-Unnamed_8

Genes (49): UNC13D RND3 CLCN7 ADM2 SEMA3B KAZALD1 DDIT3 ACAD9 SH3TC1 TUFT1 ACTR1B GRAMD1A KANSL1 SH2D3A FBXW5 TXNRD2 PLA2G15 TRPM4 ZNF76 HLA-F DDX60 HSF4 MTG2 YIPF1 RBCK1 MLLT6 SPTBN5 IFIT2 INF2 AMDHD2 SLC75A1 KCTD5 RHBDD2 CLDN15 AP5Z1 CCND3 ZSWIM8 ACTR1A CTSD TWF2 MC1R MGLL BAD NAT9 ARRDC3 MAU2 SMOX SARM1 OBSCN
Column: 12863_2023_1173_MOESM4_ESM.xlsx-Table_S4-Unnamed_9

Genes (49): CAPN10 CFAP96 KCNN4 WBP2 PSMB10 TSPAN9 G6PC3 FDXR HSF1 ABCB8 CYB561D1 KCNK15 FSTL3 PTAFR DAW1 GRN NFKBIB TMED1 ZSWIM7 PITPNM3 CYP24A1 SLC9A8 UBXN1 ST6GALNAC6 NECAB3 PMM2 ICAM1 PTCHD4 STAT2 SYNPO CNKSR1 ALG3 CYB561A3 ANKRD1 PIGS B4GALT7 MRTFA PNPLA2 RHBDD3 MFSD12 MED22 ZNF674 ERCC2 PLEKHM1 METTL25B PTK6 ADCY6 FHIP2B ITPKC
Column: 12863_2023_1173_MOESM4_ESM.xlsx-Table_S4-Unnamed_10

Genes (29): OSGIN1 ATF3 BTN3A1 KIAA1614 SEC14L2 D2HGDH SH3TC1 FUOM TYMP TWF2 TRPM4 ACER2 DDX60 SLC67A1 CIMAP1B IFIT2 SLC27A2 BMAL2 CRIP2 PSMB10 SIRT6 NBPF19 C1orf54 SHARPIN RABEP2 STARD4 LDLR TRMT61A TTLL7
Column: 12863_2023_1173_MOESM4_ESM.xlsx-Table_S4-DEG_GSE157103_vs_Colombo

Genes (47): TMEM140 CPEB4 GADD45B TRPM2 ALPK1 IFITM10 SH3YL1 CRIP2 C1QTNF3 LDLR SLC12A3 AGTRAP ATP8B4 NATD1 CLTCL1 TRPC1 ECE1 CDKN2B GTPBP2 ZNF223 PHTF1 MCTP2 MAFG WDFY3 GADD45A JUP SLC22A15 EHD2 CDKN1A IL4R TMC5 SEC14L2 ADAMTSL4 CFLAR CSGALNACT1 TP53I3 ABHD2 SBNO2 SOCS3 PLXNB3 IMMP2L TBC1D3B SHISA4 RNF24 C1RL HDAC4 LAMB3
Column: 12863_2023_1173_MOESM4_ESM.xlsx-Table_S4-DEG_GSE171110_vs_Colombo

Genes (48): SLC36A1 SEMA3B CIMAP1B MMP28 SLC27A2 GBA1 COLQ ITGB4 CTSA BAG1 SLC67A1 CYP4F3 ADM ZBTB46 TNFRSF12A NOL3 TGM2 LIPH ITGAM TOM1 SMOX NBPF14 EIF2AK3 ITGB5 LRP10 CDA LSMEM1 BMAL2 DRAM1 CARD6 PHLDA3 NDST1 TYMP DDX60 ULK1 CTSD GRAMD1A RFX2 GMPPB ATP11A GAS6 MGLL FLOT2 TTLL7 ABCC3 TUFT1 ZNF391 NOXRED1
Column: 12863_2023_1173_MOESM4_ESM.xlsx-Table_S4-Unnamed_13

Genes (27): TSPAN9 SHKBP1 PSG6 IL7R ADCY6 SLC9A8 DENND3 TBC1D2 KLHL3 CLU GRN DDR2 SERPINB1 ITPKC SPEF2 OXNAD1 ADM2 PROB1 DDX60L FDXR PLCD3 FSTL3 KIAA1614 KIAA0319 IFIT2 LRPAP1 CNKSR1
Column: 12863_2023_1173_MOESM4_ESM.xlsx-Table_S4-Unnamed_14

Genes (48): ADAMTS16 ULBP1 GFPT2 TECTA RAB32 BAIAP2L2 LCAT DNAH7 PPARGC1A ZSWIM4 EML6 SOD2 ACACB CFAP70 MZF1 C1S BMP1 CTSA PLXNB3 WNT9A C1QTNF6 SCG2 P4HA3 SHC1 IFT140 PLBD2 POSTN TBC1D17 ZNF75A ADAMTSL4 ACOT11 EPS8L2 ITGA3 ABCA9 ARRDC2 GDPD5 GADD45A TMEM167B C5 CDKN1A LAMA1 FAM114A2 PMM1 RNF24 MCTP2 ADM JUND PCOLCE
Column: 12863_2023_1173_MOESM4_ESM.xlsx-Table_S4-DEG_GSE182917_vs_Colombo

Genes (43): R3HDM4 FBXO32 CCDC142 SLC36A1 PITPNM3 TMEM234 WDR83 MMP28 SPINK1 PRKG2 SH3GL2 P3H4 CEP126 IGFBP4 ADAMTS13 CDA SH2D3A BMAL2 SPEF2 SYT1 MOK RSPO3 LIPH TMEM208 RFX2 DNAH5 MGAT5B CIMAP1B DAP DNAH1 CTC1 ALDH3B1 EFCAB6 RIT1 RGS5 C1orf116 HHAT MEIS3 BMPER CCDC30 KIAA1614 RIOK3 STARD9
Column: 12863_2023_1173_MOESM4_ESM.xlsx-Table_S4-Unnamed_16

Genes (8): SLC36A4 MYH3 P2RX6 SEMA3B SULT1A1 OBSCN TTLL7 GPRC5A
Column: 12863_2023_1173_MOESM4_ESM.xlsx-Table_S4-Unnamed_17

Paper: PMC10657555
